Paper: PMC10724067
Gene lists read by software from the paper's tables and supplementary files (Rummagene). Names were converted to human gene symbols, whatever the organism studied; row order is not kept.

Column: 43587_2023_519_MOESM11_ESM.xlsx-Extended_Data_Fig_2a-Unnamed_0
Caption: **Source data**  Statistical source data for Extended Data Fig. 2
Genes (78): WDR91 B4GALT6 CLDN5 GALNT18 CCDC88B CDH3 TMEM245 DMTN PRNP RASGRF2 SLC6A8 KCNH3 HSBP1L1 UNC5A PRLR PRRG4 PER2 ARHGAP44 SLC15A4 GSDMB ADAMTSL5 PIK3CB LRRC56 FZD5 PNCK WDR97 CCDC40 SH3GL3 GRIN3B GLS2 GSTM3 CFAP184 CXCL13 ART3 KCNK15 STARD10 BMP6 RASGEF1B LLGL2 WNT3A ANXA4 HPGD DHCR24 LYNX1 GALNT11 CPXM2 PNPLA6 TRPV4 FOLR1 BTC CCL28 ALOX5 NEFM TNFAIP8 P2RY2 ZNF385A SYNGR1 CDC16 CDK18 POFUT2 COL28A1 CALY CPAMD8 CGNL1 DQX1 CYS1 CCDC28A SLC38A3 KANK3 COCH SLC35F5 CFAP119 ITPR1 BCAM TMEM38A SCNN1A TRPM3 BATF3

Column: 43587_2023_519_MOESM7_ESM.xlsx-Fig_4i-Unnamed_0
Caption: **Source data**  Statistical source data for Fig. 4
Genes (456): SOX17 CHRNE ELOVL5 CD68 ROGDI KLK14 EVI5L FANCC TXLNB TYRO3 RNASEH2C RIN2 ZNF318 WRAP53 RAB8A F8A1 MXD3 TESC KLHL42 FARSA JUN CTXN1 CCL26 STX1B FAM131C CST4 HES7 SESN2 TCTN2 PF4 CD8A CDC25C SNX18 UNC13D APCDD1L CES4A BRINP1 GLUD2 SLC2A11 MYOCD FBXL20 CDV3 SNED1 RTN4R SIX5 TMEM171 AURKAIP1 OTX1 ORAI3 GSX2 WDR81 EFNA1 SLC22A23 DHDDS FLYWCH2 HAUS5 TMEM209 IDNK TUBB3 FAM117A UBALD2 TBX6 HES4 NOTUM FAM3A NAT16 PITX3 STRA6 DPM2 DTX3 NAGK RNF166 LIMD1 ZNF85 C2CD4B EEF2KMT RELA ADGRG1 SULT1B1 XRCC2 PSG5 PKN1 METTL17 STARD5 UBE2Z B3GAT1 DROSHA BACH2 GPANK1 HR MT1G IRX6 GNRH1 DRD2 TST CCDC92 ZC3H3 SEC14L4 CCL5 SLC35F2 VSTM2L DDX11 COL11A2 CXXC1 IGF1 PARP2 MPO AJM1 DUOX1 CXCL12 FLNC AAAS PRRT1 IGSF9B CAMK2N2 CEL PTK6 SHISA7 GRIN2C KCTD11 MYOZ2 PSEN2 RSF1 NPPB SLC37A1 SGPP2 MESD CGREF1 GGCT IFT52 GPBAR1 BAIAP2 APC2 PRODH2 PHF6 NINJ1 BBC3 KLC2 ASCL1 GP5 TSLIG3C NPAS4 AEN JUND PNPLA6 FBXL8 SLC2A8 SLC33A2 FOXL1 PYHIN1 ACYP2 SCUBE2 SHROOM1 ELMO1 TNFSF13 LYNX1 CEND1 POLD3 SMAD2 PPP1R3B ADAM19 PEX6 CNTN2 SPSB1 CDX2 SYT15 RENBP GNG7 ERP44 HS3ST3B1 MAP4K2 PIANP MAMDC4 MMP17 ABTB1 TSPOAP1 PAX3 TOLLIP TRAM2 CHST1 METRN EIF4EBP3 TMCC2 GOLT1B QPCTL PTPRCAP SFTPC KCNH2 KRTAP5-8 P2RY12 VAV3 ID2 LGI3 COQ10A TBX19 SRD5A1 AP5Z1 LRRC26 VAX1 NAA16 RPP25 MFN1 HMX3 ADAT3 GABARAPL1 HOXB3 CERS4 PHLDA2 NPC1L1 FNDC10 IRX2 PIGQ PRR22 NEURL3 IL18 CYP26B1 LRRTM2 PCBP3 RAPGEF4 RAC2 PML LRP2 MYO15B KRTAP2-3 TMEM176B TMEM63C NKX6-2 CLDN7 ALOX15B SIDT2 ANGPT4 POMZP3 LMO1 TMEM158 AQP5 IL6R KLF16 PSG1 PKNOX2 FCGR1A SLC46A1 BEGAIN ODAPH DMTN PCNX2 ZNF503 FANCE HID1 SLF2 PIK3CD LTB4R GSTT2 TBCB CRKL SNCG POLD4 KCNC4 DCAF6 CCDC106 EVI2B PGR SPIN2B GSTM4 RRN3 SLC36A1 CAVIN1 NECAB2 COL5A2 GH1 HMGA2 SPTBN4 APOC3 MATN4 MLC1 MUL1 SMIM14 SLC2A5 CAND1 PCDH10 KCNK6 P2RY6 RBM14 KCNE1 SH3BGRL OLFML3 FDXR PRRT3 HBE1 FAM219A C1QL1 STOML1 JARID2 DLX1 IL13 CAMK2N1 CD274 KRT75 TRPC1 IL4I1 KLHL41 ZNF587 EME2 NOAZFP TCAP KCNK12 NPDC1 TFAP2C RNF139 NFE2L3 FAIM2 DFFB IRS2 ECE2 SLC1A3 CELSR3 INSIG1 GBX2 PRF1 LRRC56 TMEM178B TKT FBXO44 AMH GAL3ST4 TMEM184A SLC6A17 B4GALT7 DISP2 FAM43B MFSD2A CORT ZFP90 PPARD CACNG7 FNDC4 PRKX GCHFR HS3ST6 GABBR1 IRF7 SMPD4 PDRG1 FAM181A RAPGEF3 VPS52 DENND6B MASP2 BTC NRSN2 EFHD1 FOXG1 SPOCK2 FAM124A TRIM22 FTCD DMRTA2 RAB26 SHH ZNF69 GATA3 SERPINB1 SMOX HBZ NFKBIB GPAM VGF NRROS LRRC73 SAMD10 SMPD3 DNM1 EPHB1 RTBDN PCYOX1L PRR36 FAM229A CCL3 COX6B2 ZNHIT3 FOXS1 SNX22 GOLGA1 CMTR1 ZBTB7C UBXN11 HSD3B7 CPNE5 VAMP5 ATG13 CCDC85C VIPR1 MYC C1QL2 NECTIN4 NOP14 PDGFB PSG2 SYT2 YPEL3 BICD2 ANO8 CXCR3 CHCHD5 PIP5K1C FAHD2B IL20 VPS37D HCRTR1 CDR2L PLLP AXIN1 NLRP1 IGF1R CAT CFAP410 MT3 MEN1 FOXD1 ABCC6 DRD4 PFAS RPUSD1 KMT2A UNC5A RUMY2 RNF208 TRNP1 LAMA2 MDFIC FABP3 TLR9 FAM167B APBA3 INAVA LCE4A KCNJ4 DIO3 ENHO NUP210 LSP1 NDUFB7 ANKRD18A PTCHD4 PRXL2B CBLC OPRL1 APBB3 SLC25A35 TJAP1 TNFRSF13C TGFBR3L MCRIP2 TMEM154 DHX34 PDX1 CLDN5

Column: 43587_2023_519_MOESM7_ESM.xlsx-Fig_4j-SenMayo
Caption: **Source data**  Statistical source data for Fig. 4
Genes (68): FDXR ELOVL5 NINJ1 FOXC2 RIN2 GPR4 TMEM176B IGF1 IL18 B4GALT7 PIANP NPDC1 PTPN7 CCL5 RPP25 CGREF1 PDRG1 SYT15 MPV17L COL5A2 IL13 INAVA TNFRSF13B OLFML3 PLD4 SMOX SESN2 MDFIC CCL3 SLC1A3 PF4 KLF16 NRROS AMZ1 CCL26 TSPOAP1 PIK3CD CST4 TRAM2 FNDC10 BEGAIN GP5 SNCG LCP2 DIO3 COL11A2 DISP2 JUN CXCL12 VGF C1QC CLDN5 VAV3 AEN FAIM2 FOXS1 UBALD2 POLR2M BRINP1 CAMK2N2 KCTD11 PTGFRN ZBTB7C STRA6 SCGB3A1 DHX34 FBXL19 EFNA1
